Paper: PMC6690964
Gene lists read by software from the paper's tables and supplementary files (Rummagene). Names were converted to human gene symbols, whatever the organism studied; row order is not kept.

Column: 41598_2019_48204_MOESM1_ESM.docx-2-Gene_Symbol
Caption: β-thalassaemia. This screen identified several promising compounds that down regulate α-globin expression of which IOX**1**  Supplementary Data File
Genes (101): ABCB1, ABHD6, ALOX5AP, ANXA1, AP1S2, APOE, ARRB1, ATP2A3, BEND4, BEX1, CAVIN2, CBX6, CCND2, CCSER2, CD52, CD53, CD74, CELF2, CHD7, CHST7, CLDN10, CLDN11, CORO1A, CSF2RB, CYFIP2, DBI, DEPDC7, EIF3E, EPB41L2, EXTL2, FADS1, FCGR2A, GALM, HLA-A, HLA-B, HLA-DMA, HLA-DPA1, HLA-DRA, HLA-DRB1, ID2, IGSF3, IL1B, ITM2C, KLHL5, LCP1, LEF1, LIMA1, LITAF, LRRC20, LY6E, LYN, MAP3K7, MEF2C, MFSD1, MLLT11, MSN, MTM1, MYC, NHSL3, NME7, NUDT11, PA2G4, PACC1, PAQR8, PELI2, PHC1, PNKD, POU4F1, PRKCB, PRNP, PSMB9, PTDSS1, RAB11FIP5, RAB31, RAB37, RAB38, RNASEK, RRAGD, SAMSN1, SEPTIN6, SKAP1, SLC16A10, SLC27A5, SLC44A1, SLC8A3, SNPH, SPI1, STAT3, STXBP5, SWAP70, TAC3, TCEAL8, TCEAL9, TCN1, TRDMT1, TSC22D1, TSPAN33, TUBA1A, TUFM, VAT1, ZFP36L2

Column: 41598_2019_48204_MOESM1_ESM.docx-3-Gene_Symbol
Caption: β-thalassaemia. This screen identified several promising compounds that down regulate α-globin expression of which IOX**1**  Supplementary Data File
Genes (69): ADD2, AFG3L2, ANKRD9, ASNS, ASPSCR1, ATF4, ATF5, B9D2, BTBD6, CCDC121, CENPM, CENPV, CLCN3, CREBBP, DDX59, DNAJB2, DOCK7, EIF4EBP3, EPCAM, EPRS1, FBXL20, FGFR3, FOXRED2, GPR137, GTF2IRD2B, IL18BP, INO80D, KAT2B, KBTBD2, KLHL22, LIME1, MESP1, MKLN1, MKNK2, MST1, MTX1, MUC1, NCS1, NT5DC1, OPLAH, PARP3, PCK2, PEX19, PHF2, PHPT1, PLEKHH3, PMM1, POLE4, PSAT1, PSMB10, RCN1, SFMBT1, SIX5, SLC11A2, SLC2A4RG, SLC3A2, SLC66A2, STAU1, SYBU, TMEM18, TMEM87A, TMPRSS9, TPM1, TRMT5, TXNRD2, UFC1, URGCP, VPS37C, ZNF428

Column: 41598_2019_48204_MOESM1_ESM.docx-4-Genes_symbol
Caption: β-thalassaemia. This screen identified several promising compounds that down regulate α-globin expression of which IOX**1**  Supplementary Data File
Genes (52): ACTB, ADA, ADD1, ADD3, ALAD, ALAS2, ALDOA, ANK1, AQP1, AQP3, BPGM, CD47, CPOX, DMTN, ENO1, EPB41, EPB42, FECH, G6PD, GCLC, GPI, GPX1, GSR, GSS, GSTT1, GYPA, GYPB, GYPC, GYPE, HK1, HMBS, HMOX1, LDHB, NT5C3A, PFKM, PGD, PGK1, PKLR, PPOX, PRDX2, RHAG, RHCE, RHD, SLC4A1, SPTA1, SPTB, STOM, TMOD1, TPI1, TPM1, UROD, UROS
